Gene lists read by software from the paper's tables and supplementary files (Rummagene). Names were converted to human gene symbols, whatever the organism studied; row order is not kept.

Genes (6): CXCL11, CXCL5, CXCL8, MMP1, MMP3, SPP1
Column: v1.xml-Table_2-Hub_genes

Genes (9): CLDN1, CXCL8, DEFA5, HCAR3, INHBA, MMP1, MMP3, SERPINB5, SPP1
Column: ACAMC-26-14-1349_SD1.pdf-1-MMP1

Paper: PMC13621376
